Paper: PMC11193134
Source: Rummagene, which extracts columns of genes from supplementary tables. Genes are given as human symbols even where the study used another organism, and not in the table's order.

Column: CTM2-14-e1728-s016.docx-2-Gene
Genes (66): EPHA5, IFNG, SLX4, EP300, IRS2, FAT2, PHF6, MSH3, CTNNA1, ATR, RAD51D, ERBB4, DAXX, CDK12, CTCF, ABL2, PIK3CA, NOTCH1, ROS1, ELAC2, FLT1, SETD2, CASP8, FAT1, HSP90AA1, FLT4, BARD1, NOTCH3, RARA, ARID1B, HGF, FLCN, TP53, AXIN1, ALK, HRAS, POLE, GRIN2A, FANCM, HNF1A, ESR1, KDM6A, LRP1B, TOP2A, AXIN2, FGFR4, FLT3, RAF1, DDR2, DNMT3A, KIT, NTRK3, PMS1, MED12, BCOR, KMT2A, BRCA2, ATRX, HDAC4, AR, ZFHX3, PDGFRB, RET, APC, PDGFRA, RB1

Column: CTM2-14-e1728-s016.docx-2-Gene_1
Genes (63): MSH3, TP53, BRCA2, PCK1, CASP8, TOP2A, ARID1B, BCOR, PTCH2, FAT1, PIK3CA, SMO, SLX4, ATM, DNMT3A, KIT, RET, NOTCH1, POLE, MSH6, ROS1, GNA11, MTOR, NOTCH2, SMARCB1, DDR2, CYLD, MED12, ATR, GATA3, KMT2C, ARID1A, PPM1D, FOXL2, EGFR, EMSY, ATRX, KDR, CDC73, AMER1, MLH3, PBRM1, EPHB2, FANCM, JAK1, NOTCH3, NOTCH4, ESR1, FAT2, NTRK1, SMARCA4, AR, CIC, FGFR4, EP300, TP73, SMAD4, EPHA3, ERBB4, RB1, SERPINB4, ZFHX3, LRP1B

Column: CTM2-14-e1728-s016.docx-3-Gene
Genes (47): NOTCH1, DNMT3A, STAG2, SETD2, BRCA2, EP300, DAXX, ATR, NOTCH3, TP53, EPHA5, ESR1, GRIN2A, LRP1B, FLT1, POLE, RB1, ARID1B, CTCF, CDK12, FAT2, RARA, FAT1, APC, PDGFRB, GNAS, BCOR, KIT, DDR2, TOP2A, FGFR4, ZFHX3, HSP90AA1, ABL2, MSH3, HGF, ALK, IRS2, ERBB4, ELAC2, ATRX, PHF6, HDAC4, SLX4, AR, MTOR, FLT4

Column: CTM2-14-e1728-s016.docx-3-Gene_1
Genes (44): NOTCH4, SETD2, NOTCH3, ARID1B, RAD51D, ERBB4, ATM, PTCH2, GATA3, SMO, EPHB2, SERPINB4, MLH3, LRP1B, CIC, PMS1, CYLD, ATR, NOTCH2, MED12, AXIN2, RET, BRCA2, NOTCH1, NTRK3, KDM6A, CASP8, HNF1A, TP73, CTNNA1, TP53, EMSY, FAT1, EGFR, CDC73, KDR, SMAD4, NTRK1, HGF, POLE, DDR2, PDGFRA, ZFHX3, MSH6
